Gene lists read by software from the paper's tables and supplementary files (Rummagene). Names were converted to human gene symbols, whatever the organism studied; row order is not kept.

Genes (93): KATNAL1, MMP24, STRN3, CDK19, AGFG1, CALCRL, TMEM260, UBL3, ST8SIA4, GLIS3, FRAT1, PPP1R9A, CLEC3A, PHF21A, DTX4, SOCS3, TENT4B, TRPS1, SLC35A3, EIF4B, FOXN3, MAL2, ARB2A, RBMS1, RBM3, IRF1, HS6ST3, YOD1, AP3M1, GSTCD, CFAP418, ANKRD13C, EPAS1, KIF5C, NUP153, SLA, BRCC3, FRYL, MOSPD1, RMND5A, MGA, STK17A, BLOC1S6, QTMAN, PTPRE, ZNF507, EPN2, NSL1, WIPF2, CORO1C, UBE2R2, SAMD4B, PANK1, PPIL6, GADD45G, ARMH3, PRR3, ROBO3, ZKSCAN2, UGGT1, DCLK1, PCNX1, SOX11, PRKAG1, SLC1A2, RAPGEF2, NNAT, SPATS2, RBFOX2, PRDX3, VEGFA, NFAT5, ARID2, CCND2, FGF7, ACVR1B, SHMT2, RASL10B, TBC1D22B, FAT3, RBBP9, ELAVL2, COA5, ARHGEF12, CDV3, ATXN7L1, NCKAP1, SLC24A3, TAOK3, HNRNPA1, CHD2, ERBB4, MSL2
Column: pone.0022508.s007.xls-Tissue_7A-miR-383tgts_TS

Genes (2355): ADSS1, DUSP10, CCNI, DYNLRB1, ZDHHC5, KDM2A, CDIP1, IREB2, CTNNA3, EPHX2, PLD1, SLC31A2, TRAF3IP3, ELN, NR3C2, GPR146, PKD2, ANKRD13C, YY1, GLYAT, MLH3, HEY2, FAM107A, NELL2, CCNA2, SLC17A9, IFT88, SLC35F3, HNRNPC, KDR, GNPAT, MLEC, NONO, TSPAN13, FANCI, LRCH3, MTMR6, MXI1, CDK5RAP1, MEGF8, SLC25A37, ZDHHC2, MCM2, CATSPERE, MECOM, DDO, NUDCD3, EIF1B, CIP2A, TMEM25, CTRC, CLCN7, CEP55, CAVIN2, SLC26A2, TMEM181, SIGLEC1, TMT1A, POLK, ESPL1, SLC39A6, NUP210L, CAMKK1, SPART, YPEL2, SAP18, MEF2C, PRSS35, IL17RC, SLC44A1, B3GALNT2, PPIF, NKTR, PTPN18, AFDN, HCFC1, PLAGL1, SLC19A1, TNKS, SP3, ANKRD18A, NDUFV1, RYR2, BACE2, EPS15L1, NIPAL1, FLNA, MEDAG, RANBP17, CRYZL1, HK2, DOK6, FOXO1, CAMTA1, RALA, ANKRD10, KIF16B, ITFG2, ZNF420, CMTM7, METTL15, GPBP1L1, NHLRC3, RACGAP1, OAS2, LMBRD1, ZNF12, BTBD7, C2CD3, ZDHHC6, ADRA1D, SELENOP, CDCA3, HSPA2, MITF, PRPF3, KMT5C, CD302, KLF8, ZNF529, DEPDC1B, PDLIM5, MZF1, CDC20, RNF183, TOR1A, REDIC1, MYO9A, MTRF1L, S100A10, SRD5A3, PSAT1, ATOH8, TTC8, SLC16A9, DPH6, ST13, IQGAP3, MIMS2, SOX6, DTWD1, HMGCLL1, OGN, PFKFB2, RRP1, SMAD5, ZNF688, GEMIN5, BSPRY, PDZRN4, FLRT3, ATF1, CYSTM1, ABCA7, SASS6, PAX8, EBF2, ERLIN2, LPL, FAM13C, TAOK1, DONSON, ORMDL3, ELOA2, YIPF5, CCND2, GKAP1, FLRT2, PINX1, FMNL2, KCTD1, TES, SLC38A10, NKD2, EML5, CHD9, FILIP1, SAMD8, FOLR1, USP18, USP28, ZC3HAV1, EME2, CYP2U1, KBTBD11, EGFR, CFI, EEF1B2, HMMR, POC1A, SLC39A1, CDKL2, BTBD1, KIN, ABHD12B, TFCP2L1, GHR, APPL1, UBASH3B, MGP, ETV5, FAXDC2, KPNA5, GYG1, PROS1, NCAPG, POLD3, UBE2B, TNRC6B, TCF4, GULP1, CYP3A5, ZFP2, HGF, SMC5, OVOL2, NR2C1, RNASEL, ZNF829, NSUN5, NAP1L2, RAB29, RNLS, KDM6B, CNST, ATP6V1C2, LGALS9, OLIG1, FHL1, EFEMP1, EZH2, SNRNP27, EAF2, SLC26A9, MPZL2, KLHL13, CENPU, ZBED2, RPL37, SETDB2, MMP28, SNX27, SLC45A2, HDLBP, ATP11A, EGFLAM, ENO1, KCNH7, ISCA1, LRRC66, GADL1, GPM6A, TIMCC, TMEM243, API5, SCN3B, TENT5A, NUP155, NEK7, ZNF385B, MEOX2, ARMH3, CNOT7, GABRB1, LIMA1, LIAS, PRG4, DPF3, SFRP2, TMEM255A, KIDINS220, WBP4, SSR4, PGR, OXGR1, ZNF112, NUDT14, TBK1, SPAG5, EPB41L5, SRGAP1, ZBTB43, ZIC1, ZNF684, TMX4, TRA, CACUL1, SNRPD1, MRPL42, CDC7, HIVEP3, IBA57, GOLGA2, SCARB2, RERG, DGKE, GPT2, SEPTIN6, EID1, SIGLEC11, HEYL, KLF9, RABEP1, INAVA, P2RY8, PHACTR2, PDPN, PLEKHB1, GLDC, MPPED1, ADORA2A, AKR1C1, SIK2, MYO5B, CYP4V2, MED13, RAB28, SMPDL3A, PER2, ZSCAN29, CD300LB, CAB39L, DERL3, CENPA, GTSE1, HPGD, MLPH, PTCD2, ZKSCAN5, GAS7, ICA1L, ZFTRAF1, PRKCI, GPBP1, BICDL1, CHEK1, MICU3, USP46, IGFN1, DIPK1B, MUC4, TAF5L, PDK1, P4HA1, RADX, BMP2, TMEM214, BST1, SETD5, GIT1, CHURC1, FAM20C, ETNPPL, RTN4, GPRASP2, HMGA1, MCAM, WIF1, CEMIP, BOP1, STEEP1, USP47, MICU2, B4GALNT1, STX4, RPAP2, ADPRHL1, ANGPTL4, SPATA31G1, OR5L2, NKX3-1, LMTK3, LGALS2, AKAP7, HDAC8, ADGRG1, MGME1, SEMA3C, USP3, TXNIP, ERGIC2, MPHOSPH8, ABRAXAS1, RPRM, GTPBP3, OSBP2, ACAP1, UQCRB, TIMP2, RPRD1A, RHOQ, LRRN3, HRK, VAMP8, PHKB, SEMA6D, BIK, DTNA, GUCY1B1, CENPM, PHLDB2, PTPRN2, SUOX, RAB38, TXNDC11, MLLT3, PHYKPL, COX10, HKDC1, DOCK4, TUBB2B, TNFRSF21, TP63, WFDC12, TP53INP1, UBXN10, PPP1R12B, MCL1, RTKN2, ESPN, PABIR1, DPP4, FYTTD1, CREBRF, PTMS, BCL2, LAMA5, TMSB10, CHRM3, HSPB9, SLC6A8, TBC1D10A, DOCK11, OGFOD2, FBXL5, MFAP5, BCL2L11, VSTM4, RSL24D1, SOCS3, KAT2B, BHLHE23, ABHD2, MTFR2, ELK4, ACP1, CCDC117, TAF9B, SMARCA4, MGAT5, CDC42EP3, CERT1, SYT4, CPED1, IL6ST, TMED5, MORF4L1, UBXN4, PCDH9, PRB1, RAD51, ME1, GFPT2, DENND1B, TCTN3, ILK, STXBP5L, TRAK1, LRRC27, GCNT2, YTHDC2, PDE7B, SLC19A3, BTD, INS, KITLG, HECA, BORA, CYP24A1, SOBP, ING3, PTP4A2, FCRL2, ADH5, SMARCA1, FAN1, ITGAV, RICTOR, TPM3, ZNF493, COX20, ZNF587, ARSB, TMEM131, MORC4, ADO, BRMS1L, RPL35A, CTU2, DPYSL2, BCL9L, PTPN21, VWCE, GPT, THBD, KLC1, DENND4C, BCHE, SYK, ITLN1, PDCD6, THEMIS2, IL17RA, PAPSS2, PISD, GINS1, ZMYM3, KCTD10, ANKRD16, MBP, IFNAR2, SUN1, PACRGL, ID4, ARHGAP18, H2AC4, KIFC2, OASL, COL3A1, CUL4B, STIL, BPHL, CTNNAL1, HTRA1, ROBO2, RHOF, GATM, ARMCX5, CHMP1A, OCRL, FGF9, MAP2K6, PTGIS, PARVA, TENT4B, ZNF611, HTATIP2, GHITM, MED1, ATP23, CTNND1, CNR1, APBA2, PDX1, LILRA5, SCML4, SLF2, TP53INP2, NCAPH, LYSMD2, GOSR1, ACADSB, DCLRE1B, EMILIN2, PNPLA8, WASF2, PPP1R1A, WNT2B, MDFIC, KCNT2, DES, PEBP1, GNAI1, POFUT1, NUAK1, CSNK1A1, NRF1, STAMBPL1, CHD7, GSDMC, DGCR8, CNTN4, REG1A, UBE2G1, EHBP1L1, GNB1, FZD7, OR5K1, PGK1, TSPAN5, MCOLN3, GDAP1L1, RBM5, NAPRT, ST8SIA4, LIMS3, SCD5, DYNC1LI2, GLT8D1, THRB, PSMD7, KCNJ8, VASN, ABHD11, RDX, PURA, B4GALNT4, POLI, ZNF292, NPR3, GAS1, PRXL2C, UBE2A, B3GNT7, MCM6, CDYL, STRADB, MTX3, NOX4, IRS4, PEG3, FUS, VEGFA, TCF12, RGS1, SLC16A3, RBM33, OSBPL8, GABARAPL1, AUNIP, TTBK2, ATG2B, SLC2A1, MSRB2, ST6GALNAC1, SLC25A33, PTGER3, MT1H, PITPNC1, NOD2, PSMC3IP, CMTR2, TFDP2, ECT2, ZNF512B, NDRG2, NUP58, UBE2D3, ASAH1, STMN2, VANGL1, KIF14, HELZ2, TMEM59, TMEM47, NDUFC2, MKLN1, FAS, ADCYAP1, GUSB, TACC1, ZNF430, STK25, PABPC1, AGPAT2, IL33R, GPHN, TRIOBP, SVIP, XRCC2, MIX23, PIMREG, ZFR, CITED2, CD44, CYP17A1, TRAFD1, DNMT3B, DCAF1, PELO, RALGAPB, TCF21, DORIP1, SYNDIG1, MRPS9, TK1, LYAR, EZR, SEC24C, TMEM170A, LTA4H, DSE, HOXB5, FLYWCH2, UGT3A1, PSMG4, RNASE4, NKRF, PDZD2, ZFPM2, SCAI, ARHGEF39, RIF1, SNX9, CCNDBP1, HOXD8, SCGB3A1, MTUS1, AMFR, BAMBI, SGK3, AGAP2, SPAG8, PDE3B, NAP1L1, SLC4A4, MCM10, QKI, IFI27, ARMCX4, SPATA6L, TMEM234, UBE2N, DPY19L3, WT1, GAPDH, VPS53, ST7L, CSPG5, GATAD2A, ZNF397, TGFA, EMG1, RNF128, KRT78, GSAP, OSTM1, RBM25, GBP5, RAB40C, EPPK1, MAP4K5, ARPP19, RAB11FIP2, GPR37, OLFML1, MAF, UNC80, AKR1C3, FAM171A1, CHST9, CDO1, PRKCB, TTC3, HNRNPDL, HACD1, KBTBD6, AP1S2, CTXN3, DPYD, H2AC25, MAP2K7, NEK9, CCDC22, USP13, HCN2, ARPC5L, MAPK9, LAMA2, WFDC2, SPACA9, MBNL2, SLC60A2, SLC26A7, TPD52L1, LPP, ETV6, ABTB3, NUDT11, ZFX, SARAF, SPATA1, FETUB, CRNKL1, LAMA1, PARD3B, NDNF, CCDC69, ANKRD2, RIOK2, LHX2, THAP2, PRICKLE2, PI3, SFXN3, SVEP1, SLC25A36, ZNF697, NMNAT1, CYS1, CNPY3, GPM6B, PAFAH1B1, PDE1A, ASXL3, UST, TPI1, SERINC3, YBEY, ZFP82, ADAMTSL1, LAMC2, SERTM1, CFAP206, NT5DC1, ATP11B, NAP1L3, ESRP1, PPID, ATF7IP2, KIAA2013, ZNF579, NALF1, ELF3, ROPN1, CRELD1, ST3GAL5, HSPB3, SV2A, PRSS1, RRN3, KNSTRN, ADH1B, GORASP2, CLDN11, RNF2, IMPDH2, GPX3, TRNAU1AP, STC2, GALNT17, NDC1, NF2, MAGIX, TLCD1, TCAF1, TLCD5, STK3, ZBTB20, KLHDC7A, MAST2, SYT11, CXXC5, EIF3F, IFI16, ZNF24, HLF, HHIP, RSPO1, ANP32A, MYCBP2, TPRA1, ZFP36L1, RAB7A, PML, FOLR3, PLCL2, MGARP, PPIL2, HOXD10, CPE, HVCN1, LONRF1, PTHLH, SLC36A4, GTF2IRD2, TIMM17B, RGL3, CALD1, AHCYL1, NPY1R, PCED1A, DLG3, DHCR24, SMYD1, ZZEF1, EEPD1, LILRA4, ARL4A, ZNF215, SKIC8, HSD17B2, ATP10A, CDCA7, TYMS, DIAPH1, PODXL, KLK7, ATP1B4, SLC2A4RG, PRSS2, ELOVL5, STXBP4, TMTC3, KPNA6, SPC25, AP5S1, DNAJC6, PDS5B, SIRT6, ATF3, PIK3C2A, ALDH1A2, PPP4R3B, TPX2, SOX17, VPS13C, SOSTDC1, MAP3K2, FLAD1, TXNDC15, MRGPRF, GMIP, FGFR4, LONRF2, GK, SEC62, ARFGEF3, BCAT1, FKBP5, DKK1, GOLIM4, HSD17B11, LIN9, CLDN15, MARVELD3, PURG, INHBB, COLGALT1, FAHD1, CCT4, PGBD2, VRK3, STRN4, SFXN4, FYN, TUBGCP6, CD151, POLR3G, GEN1, TPCN2, SFT2D2, CYP27B1, AIMP2, TMEM156, PHYH, ERGIC1, GLRX2, GSDME, SMAD9, PMVK, DIS3, SNX2, RTF2, PCDHB2, PPP1R2, FANCD2, TAPT1, ANKS6, GJD2, NR3C1, SSMEM1, NEMP2, BEND5, BCL2L12, CLTA, PUF60, EME1, ITGB4, TMEM63A, ADA, ACVR2A, TOR3A, BEND6, CALB2, TCF19, TIAM1, SF3B1, ZEB1, PMEPA1, STON2, ANKH, GLT8D2, CLEC4M, JOSD1, ATP6V1G3, RALGPS1, TMEM67, ARHGAP19, NFIA, HAPLN1, MUC16, ZBTB37, DLGAP5, SLC46A3, CACNA1D, DIRAS3, CCSER2, MOB3B, PLCG1, CMTM3, IFFO1, SLC16A7, MYCBP, SIRT1, FCN2, RNF168, GREB1, UBR2, SORD, RETREG1, MMACHC, HJURP, PIAS1, USP7, AMIGO2, CATSPER3, KCP, GNL1, HACD3, UAP1, ZNF391, NTHL1, CYP3A7, DMD, MSI2, CAMK2G, GPNMB, NSD3, ABLIM2, SEC14L1, MARF1, USP12, CYTH2, FRG1, MYLK, SOCS5, AUTS2, PTPN13, ORC6, GALNT6, WIPI1, LYSMD3, ATP6V0A1, POMT2, DCN, FANCD2OS, CNGB3, USP31, ANKRD37, RXRA, BCL10, MYBL1, MIS18A, NAV3, EFNB2, NBPF3, CENPF, CALCRL, SRSF1, EIF3H, BBX, SNTB1, ZNF333, USP34, VGLL3, RIPK3, SFN, ALKBH1, USP21, WTAP, ZHX3, LANCL1, HERC1, SPECC1, FKBP4, HERC3, TMEM8B, STIP1, PTPRD, SDCCAG8, CDRT15, METAP2, ZNF302, GPRASP1, DYNC2H1, DDAH1, SPATA31H1, UBA2, GUCA1B, CCDC80, RHBDL2, BACH2, DCBLD2, STK31, RBMX, ZSCAN16, GNG12, PCDH17, BIRC6, ZNF45, LGR6, H2BC5, EPHX4, TTC9, BMP1, JRK, PDCD7, NETO2, KRT7, ZNF540, TIMP3, TAP2, PXDN, ZBTB3, HABP4, NPTN, HOXB3, GABRG1, SPTBN1, ST3GAL3, KIF1C, DNAAF10, PFDN6, S1PR2, NEFH, THRAP3, PTGES2, SLC51A, SDHC, OIP5, PSRC1, LRRN4, ODF2L, SFRP4, SLC7A6, CCDC93, UFSP2, ATP6V1D, ZNF567, GSTM3, SNU13, SATB1, CCNB2, MSRB3, ZBTB38, ZFP90, PWWP3B, PPM1K, ZBTB35, SERPINA5, FBXO10, CHODL, SLC60A1, DOP1A, CC2D1A, WWTR1, GPR160, KLRF1, PIK3IP1, TP73, RNF157, ADD3, NLGN4X, PGM2L1, SMARCE1, ACSL3, ANGPT2, ARHGAP5, RLN1, CAV2, SAR1A, INO80, KCNH5, GALNT11, RSRC2, AP1B1, PDGFRA, NUF2, NTNG1, GLI3, TOX4, RIMS4, FRMD6, CAT, PATL1, MET, OLFML2B, EPCIP, MRPS5, MOV10, SEC31A, AKNA, CAPS2, KCNJ3, TUSC3, LLGL2, CHIC1, CRYBG3, GPSM2, CBR4, TUBD1, BIRC7, DOCK5, SETX, OXTR, IDH2, CDH11, EIF2S3, NFYA, ADAD1, ATP6AP2, USP49, NYNRIN, EPOP, ADAMTS13, LAMC1, EIF3K, TLE4, MTUS2, DALRD3, BIRC5, MREG, ITGB3, SLC4A11, SREK1IP1, MBD1, CELF2, MAP4, GATA2, PRMT6, DTNBP1, ACTA1, MIB2, KLHDC1, MED16, PLIN5, CDCP1, ZNF844, MX2, PRODH2, BTRC, YLPM1, C6orf118, PSAP, PANX2, IKBIP, ADRA1A, AKAP14, SBSPON, PPP2R1B, SH3GL2, KCNC4, AFAP1L1, ICA1, SH3GLB1, STYXL1, WWOX, POLH, PGCKA1, RPL4, MELK, NUSAP1, DGCR2, MCTP2, NSA2, BTF3, ERO1A, ARMCX1, PLEKHA5, SERPINB3, MYH14, IPO5, COL6A1, CAMSAP2, CD27, TSHZ3, DIXDC1, CELSR2, H2AC17, BMP8B, ZKSCAN1, METTL9, DHFR2, RHBDF1, TRAPPC10, TTC39A, COA7, PLA2G12A, MYO10, ZFP41, ROBO1, SMIM7, SCAMP1, ARHGAP23, LRP11, ZNFX1, SNRPA1, GTF3A, PLAAT3, MMEL1, ANO4, MTSS1, FAM171B, HFE, CHMP1B, NUB1, MTHFD1, AKR1C2, PILRA, SYF2, GON4L, SDR16C5, ASB1, DUS4L, RPS27L, RPN1, DRC10, FUT8, MCM4, CNOT8, TRPA1, CNTNAP4, CD24, LAMA4, ZNF438, ARHGAP11A, RELL1, FOLH1, KRT8, ENDOD1, ESD, GIPC1, LHX9, BLM, CMTM4, TAGLN2, APPBP2, TRIM68, RGL1, CCDC9B, LGALS3, GLG1, C6orf52, NEK6, MDH1, SNX5, MKKS, LAMP2, IGFBP4, TBC1D2, WNT5A, PPP1R26, DLG2, LTB, UBQLN1, ARIH1, CROT, SYNE2, CHD1L, CPEB2, ZNF483, PLEKHA1, MBNL3, TAX1BP1, FAM110C, CAMKMT, DNAJC28, GCC1, KIF27, SPINK1, GNS, AOX1, SPTY2D1, KLF2, MEIS2, GPX2, RERE, KANSL1L, PRIMA1, CDH19, ABHD14A, UGCG, MR1, PPP1R3E, MATN4, ZC3H13, NAPEPLD, ENTPD1, ODAD1, FBXO40, EHBP1, PRDM15, RBL2, DDR2, CDH6, USP22, CBS, HELLS, WWC2, PAPOLG, DSC3, POM121, PTCH1, GPR55, COL7A1, NEK2, ID2, ZNRF1, HADHA, SLC25A12, TMEM61, KRIT1, VCAN, PODN, KCND1, POLR3GL, CNOT4, BOD1L2, SMAD6, ALDH18A1, PDRG1, PPP1R3B, MUC1, PPP2R5D, SULT1C2, SLC33A1, NSG1, PIAS2, PDE8B, CHN2, RANBP9, CCNE1, PAPPA2, GOSR2, NCR3, UBE2C, ADAMTS8, RAD51AP1, THAP6, THOC5, CHGB, DPP7, MUC8, SLAMF8, CCNC, BBLN, RCN3, USO1, KBTBD7, HBP1, LATS2, JADE1, RGS14, ILDR1, FABP4, TTC27, CYP39A1, COL4A4, MTERF4, DAPK1, MATN1, SYNE1, AURKA, CD164, CDHR2, TMEM125, CASP6, SORT1, LRRC37A3, IL2RB, TBCCD1, PLCE1, CACNB2, INO80C, NMRK1, LGALS8, FKBP11, MYO19, EPB42, UQCRQ, KIF4A, PPP3CB, CDKL3, KLF10, SYNM, DTL, EHD4, MPEG1, SCAPER, SPTBN4, INIP, TPM1, POLR1D, RALBP1, ANKRD55, CRYBG2, KALRN, SLAIN2, RAD54L, PHF19, TIMELESS, ZNF552, RPL22, RHOJ, SERPINE1, ITM2A, ZNF419, DAPK2, ASPM, PHF20, ECRG4, VPS37A, HAO2, GNAQ, KIAA1217, TRIP10, ACAA2, SRSF12, DERL1, DDR1, IKZF5, RNH1, ALDH1A3, ARRDC4, GSTP1, SNAI2, TMEM17, USP53, TBC1D1, ADAM22, ARHGAP28, PNMA8A, SEPTIN10, METTL25, WDR70, CPQ, KIF2C, CDKN3, DCTN1, ADPRM, BNC2, CDC14A, RBM15, PARP3, HSD11B1, TMPRSS4, ARHGAP30, LIX1L, BTG1, FOXM1, PRDX2, ALB, PCDHB8, TMEM139, RAB42, SESN1, ASH2L, ALOXE3, CDKL1, CIT, TBC1D4, CEP43, GATD3, DAB2, AS3MT, BBS4, CNRIP1, PHTF1, RBL1, MED8, EFNA5, USB1, INSR, POLR2D, CCDC110, RHOBTB2, ALDH9A1, KLHL9, ARHGEF12, MYT1, SOWAHC, YIPF6, RASSF8, ICOSLG, HCK, WDR1, EEF1A1, ADH1C, FNDC3A, C15orf61, ARX, ATG5, HEXB, CENPI, WDR33, MDM4, ZNF44, CALML4, MAP3K20, ASAP1, CKS2, COX5B, SMC2, APOA1, CCDC152, PCSK5, KIF18B, CPSF1, KCTD5, FAM149A, PRR14, SERPINB13, CRYGC, FILIP1L, IRX3, PPP1R17, TRIM4, DNMT3A, SAFB, PIGN, OSBPL1A, FBN1, CENPN, GASK1A, C1QTNF7, IL16, FBXO24, SQOR, MOSMO, TAOK3, DRAP1, CCDC77, S100A1, BCAR3, MAOB, EIF6, GRHL2, ADGRA3, SRD5A1, ADAM10, FGF2, ZNF641, FOXP1, PEX5L, AREG, SPN, PGGHG, N4BP2L2, HRH3, NFYC, TCEAL2, CNPY2, ZWINT, LRG1, PFKFB4, RAB11FIP4, RRBP1, ANKZF1, MAGEA4, ZNF492, RAP2C, ANOS1, DNAJC1, ARL5B, FAM24B, IL18, SLC25A16, GPATCH4, CPVL, MAN1A1, SORBS2, ZNF692, NDN, SERPINB9, PGRMC1, CDC25C, PPFIA4, B4GALT1, CD3G, BLTP2, CELSR1, PUM2, NIN, TIGD6, FAM120A, ARL2BP, PLPP1, CGNL1, WDHD1, H1-2, ZNF783, NXPH2, PTPRZ1, GCN1, ZNF22, RRP12, PAWR, RSBN1, GDI2, CSGALNACT1, GFRA3, TAGLN, BCLAF1, CNTN1, CAST, GRK6, NFATC2IP, SOX9, NAALAD2, LSM14A, KDELR3, SPRY4, GNB4, LY6K, CNTN3, CDC25A, GPR78, CCNG1, FAM133A, AURKAIP1, LRRC49, ATP10B, CREB1, NRBP2, S100PBP, GFOD1, PRRG2, SRSF7, PHLPP2, ZC3H12C, PRKRIP1, CARMIL3, ITPRID2, SPOCK1, BLOC1S6, KNL1, TOB1, PIGW, CLIP4, STRC, SDK1, C22orf31, ZNF296, LYPLAL1, DENND3, TIMM17A, MEIS1, DEFB1, PJA2, BNC1, CCHCR1, KPNB1, ATL1, HILPDA, FBXW9, FUCA1, EGLN3, KLHL14, GNAS, UGP2, HNMT, DUOX1, REEP5, TRIM26, BNIP1, GPR87, ARHGEF3, SSBP3, LMCD1, CPNE8, PFKP, SNTG2, DNAJB9, ABCC5, ATP5MF, NEBL, MVB12B, ARAP2, RORA, CYP2A6, THUMPD1, RARRES1, MMP19, UBL3, TMEM38A, DEPDC1, PDLIM3, CABLES1, ZC2HC1A, CRTAC1, MTHFD2, CFAP299, DYRK2, ITPR2, ZCCHC7, ZBTB26, SMAD2, PPP6R3, ZNF318, PDGFC, SGCD, FAM135A, WNT16, AAK1, UGDH, MARCHF7, CEP128, GNB5, FLT4, KRR1, PPY, KCNQ3, HMGB3, PTGER4, RHEX, HENMT1, GABRA5, PRKD2, DPP10, CHL1, JAM2, PCLAF, S100A13, FAM89A, ECM2, RELB, HPSE, SYCP1, ANXA4, RGS12, GPR15LG, PDE10A, YPEL1, PEAK1, SERPINA3, BCL6B, ITPRIPL2, PCDH20, CHRDL1, DDX24, C1orf198, EIF5, TMEM65, PNPLA4, WRNIP1, BDH2, YARS2, ELAVL4, ITM2C, TIAM2, GCNT3, ALKBH5, IPPK, ACTL8, CHAF1B, SIRPA, SLC39A13, DCAF12L1, CYTH1, KCNK1, LMNB1, ARHGAP44, CDKN2A, PRKACB, DUSP19, SYT1, PCBD2, LRRIQ3, SLC25A21, PSMD13, GUCA1A, MBD6, PLOD1, HS6ST2, GARRE1, PTPN2, SMYD2, LYPD1, NRG1, SUGCT, CREBL2, NDFIP2, USP4, AKAP11, G6PC1, PRXL2A, STIM2, HECTD1, GALC, KIF20A, TTLL5, HNRNPF, OAT, NHERF4, PDGFD, STX6, STYK1, SHCBP1, DPY19L1, FKBPL, SNCA, KDSR, RIMS1, CCDC28A, PIK3C2B, PROM2, CP, CBY3, ENC1, LDLRAP1, GABRB3, ULK2, PRKAR2B, PMCH, UVRAG, STX7, PNLIP, GATA6, MAGI1, MRPL47, SGO1, BCL2L10, KLHDC8A, HADHB, CDH26, CIBAR1, ME3, PTTG1, HMGA2, SCCPDH, ZNF585A, SYNJ2, IPMK, PRKCA, PSG7, B3GAT3, MRC2, FCMR, CEP20, PCDH7, CYLD, LEAP2, CCDC50, MASTL, SEL1L2, ERMP1, RUNX1T1, NIPSNAP1, MTMR10, CSRNP1, DSEL, ARHGEF26, RGS4, TMOD3, HOXD13, CLDN16, TMEM259, BRWD1, ACADL, PABPC1L, PEX6, SMC4, GPR158, SLC34A2, ITCH, RCCD1, GPC2, SDC2, RCHY1, FGFR1OP2, HSPB6, TMEM161B, AKAP13, PDE4DIP, SEC23A, PPME1, LEPROTL1, RPL3, PRSS3, PLEKHH2, BCL11A, PIPOX, NUDT4, VPS13D, ADGRL1, SSTR1, NCOA1, TINCR, FOXN3, POLG, IDS, TMT1B, RAB11FIP1, NOL3, PTGFRN, S100A7A, GPATCH8, GOLM2, SNRPE, TM4SF18, ZNF496, WDR91, TCEA2, RUNDC3B, ERFE, CD79A, ATP5F1A, TAMALIN, BUB1, CAMK2D, REV1, LOXL4, YTHDF2, PRMT2IP, NOTCH1, MLLT10, JMY, PLEKHG4B, AMACR, SUDS3, CBLN4, PLSCR4, SYNPO2, RMI2, CEP120, ZNF763, RCOR3, TCEAL7, GART, NEGR1, RBMS3, DENND5B, ZNF148, ISOC1, HNRNPD, TOMM5, IGSF11, FAM174B, RGS5, MTMR11, GPALPP1, C9orf40, TRAK2, C8orf48, MUC5AC, PDK3, TUG1, MCM7, MPDZ, OGA, ACAD9, CAMK2N1, LRP2, CALML3, TSPAN12, TEPSIN, PLPBP, GARIN5A, ITGA9, WDR73, KSR2, TPR, RUFY3, MAN2A2, JDP2, NCF4, TBX10, CDRT4, RAB31, TET2, PDCD4, HERPUD2, TACSTD2, CCDC28B, SMN1, RLIG1, TCF3, ZNF25, TMEM192, TCF20, PAMR1, OMD, TAT, KNOP1, HOXC9, FGF18, INPPL1, DDX17, GPAM, SLX4, CCNB1, TFAP2A, CDK8, MYH11, KLHL8, ABCA8, INTS10, ITGB5, N4BP2L1, GINS3, EIF1, PAK6, DENND4A, TOMM40L, LIFR, FHIP2A, ZEB2, COQ4, ASS1, RADIL, DDHD2, ART1, SH3BP5, DCLK2, MAPK6, RO60, GPRC5B, TIA1, DPH3, RNF13, RHBDD3, GZMB, FBXO9, SLC16A1, GATAD1, GGCX, POFUT2, RRM2, GABRP, ZBTB44, RBPMS, FAP, MPHOSPH6, SNCAIP, SH3D19, CELF1, PARP12, LONP2, ZBTB10, FAM117B, ACO1, PEX13, TIGD1, PKHD1L1, DUSP4, SELENOI, UFM1, FEZ2, ADGRD1, LRIG2, IRX2, SFRP1, EXOSC4, NPY, FCGR2C, C1orf116, NKAIN2, TMTC1, IQGAP1, NIPAL3, PDIA5, RAB33A, AWAT1, CPD, HDHD2, SUPT16H, CYBRD1, AQP9, RARA, ANKMY2, EIF3B, PAN2, TMBIM4, AP1G1, GPR25, SLC9A9, CFLAR, BAHCC1, CLDN23, CYP2D6, ZNF275, SEC22C, NDUFAF7, CASP8, GLCE, NAALADL1, NBEA, BIVM, VAMP4, PIP5K1A, PNRC1, KLF12, KCNK6, SLC35G2, EIF3D, MMP7, B9D1, PSD3, PPM1E, CFH, APOC4, RNF180, STAT1, CYB5R3, KLK8, FMN2, ELAVL2, PTPN6, CEP15, TBC1D7, CRIM1, C1orf167, PBX3, JCAD, EPS8L1, RREB1, OCA2, RAB27B, LSM14B, TRIP11, KIF23, CCL28, IL1R1, RAPGEF2, GALNT2, ZC2HC1C, PBDC1, GINS2, ZNF142, MNDA, TNFSF13B, SOX13, PLPP4, ARAP3, PSMC2, ELP3, LTF, ADGRB3, CLEC5A, FGF13, EVL, KRT15, PPP1R12A, ZNF805, TMEM245, PECAM1, MTMR2, DRC8, PROCR, ALDH1L2, CD7, STMP1, DSPP, BGN, TRIP13, FGL2, ADRA2C, ADAM9, CFL2, GK3, OSBPL3, CAV1, SCG5, UBR1, GPR137B, TICAM1, HSPA12A, SPHKAP, TFPI, TMX3, ABRAXAS2, REEP1, SLPI, CNKSR1, FAM124A, LHX6, ADGRF1, FCAR, RTN1, LRRC8B, FRY, JMJD1C, TFAM, EPHA1, BUB1B, KLHL4, SAV1, PDIA4, MAGEA8, RBSN, SEPSECS, CACNG7, TRIM69, TMEM59L, GDA, PTPN3, CLN5, ADRA2A, TERF2IP, PDXK, UIMC1, ATG12, CADM1, DMAC2L, PRAMEF10, FSD1L, CLSTN2, DCUN1D2, ALDOB, DOK1, TMEM182, CRISPLD2, SLC25A28, AKT3, ZNF709, TASL, ZNF521, MIB1, NUTF2, HOXD3, TEAD1, XDH, BORCS7, LIPA, REXO1, TTK, SGCG, CHST1, ENTPD6, ZMYND11, PASK, LHFPL2, CABYR, BMAL1, SEL1L, ZNF184, TTYH2, KMT2A, SEMA5A, RIMS3, AGBL5, PANK2, ZNF486, TM9SF3
Column: pone.0022508.s006.xls-DEGTABLE_microarray_5_and_3_aff-Gene_Symbol
Caption: mRNAs in Figure S3; a list of all differentially expressed mRNAs is presented in **Table S2**  Differentially expressed mRNA probes in CEPI compared to OSE. Differentially expressed mRNA probesets between 3 CEPI samples and OSE from 5 normal samples as analyzed by microarray (Affymetrix HG-U133 Plus 2.0). These probesets were selected based on a p-value <0.005, fold change ≥2, and Affymetrix “Present/Marginal” call in at least one sample. The gene symbols corresponding to each probeset ID, the average log expression values from the OSE and CEPI samples as well as the log2 difference and t-test p-value calculated from these are given.(XLS)  Click here for additional data file

Paper: PMC3141058 (part 6 of 8)
